Gene lists read by software from the paper's tables and supplementary files (Rummagene). Names were converted to human gene symbols, whatever the organism studied; row order is not kept.

Genes (9): CCDC40, DNAH5, RSPH4A, DNAAF4, DNAH11, DNAAF3, DNAI1, CCDC39, CFAP57
Column: OTO2-9-e70084-s001.docx-0-Gene

Paper: PMC11783683
